Paper: PMC3594572
Source: Rummagene, which extracts columns of genes from supplementary tables. Genes are given as human symbols even where the study used another organism, and not in the table's order.

Column: v1.xml-Table_3-Genesymbol
Genes (5): APOE, FTO, LPL, MC4R, TCF7L2
